Paper: PMC12220844
Gene lists read by software from the paper's tables and supplementary files (Rummagene). Names were converted to human gene symbols, whatever the organism studied; row order is not kept.

Column: FEBS-292-3477-s002.xlsx-Supplementary_Table_S1-ID
Genes (429): KIFC2, NR4A1, SMIM14, PRKD1, PTPRJ, TFPI2, RAC1, ABCA1, HSP90AB1, LRRC56, NNMT, ATXN1, SLC33A1, CHRAC1, ARL10, AMER1, CABLES1, TLL2, FOXP2, IMPDH1, H1-2, NMNAT1, GALE, APCDD1L, CXCL16, DHCR7, SPTBN2, AOPEP, APH1B, C1QTNF6, CFAP300, NBEAL2, ARID5B, LCP1, ARHGEF9, SAPCD2, DDX60L, KLF11, CHRDL1, ARHGDIB, RBP4, ZNF385A, H2AC6, SDSL, RTN4R, SEMA3C, EML1, ITGB8, RITA1, COL4A1, BMF, DENND2A, VCAN, TRIM69, HSPA12A, IFIT1, NALCN, TNS1, TRIM22, A4GALT, TLE4, SNTB1, ST8SIA4, KCNT2, C4orf33, EDIL3, ROR1, RBM22, H2BC12, HAS2, MYPN, ADA, MROH6, FBN1, KLHL4, IFIT3, VASH1, OAS2, KLRC3, AGXT2, SAMD9, MX2, H4C15, CCDC74B, RIPOR3, SEC31B, SMARCD3, TMEM121, CCN2, TRIM2, ZNF572, XYLB, ELFN2, SALL4, THBS1, THBS2, ZNF681, SOX5, ALDOC, ZC3H6, S1PR2, IGF2BP3, FLRT2, RND3, COL5A2, CD164, TFAP2C, MAMDC4, RNF125, CP, ACTA2, SETD7, KYNU, ABCA2, CEMIP2, ABI3BP, LAMP3, CTSS, KHK, CXCL5, EREG, CDK14, THBD, ENOX1, C1RL, H2AJ, RBMS3, MBD5, YPEL2, C11orf71, PAQR4, CNTNAP3, H3C6, ARRDC3, JPH2, FGGY, TMEM59L, MLLT11, FAM3C, STK35, PARP9, E2F2, HEXIM2, TFB1M, SERPINE2, EGFL7, POMT2, CFH, MRC2, TMEM170B, CITED2, NRCAM, DDIT4, ABCC2, C1S, EVI2B, OPN3, IKZF2, APLP2, XAF1, LAMA4, CYP4V2, SLC3A2, DOC2A, TPM4, PRXL2B, ABCC3, CYP1B1, PRPS1, CARD6, EVA1A, MAP2, IGFBP6, AREG, CTSO, SPEF2, IL31RA, GANAB, ZW10, H4C14, LTB4R, ZNF185, SIAE, GPM6A, MED11, H2AC25, USP18, TRAPPC5, HERC6, GRWD1, SLITRK6, SEMA3A, ATP5PO, NTN4, ERFE, PRKCSH, ZCCHC2, SLC2A11, LY6G5B, ECM1, CHST3, SUSD1, SLC7A5, RPS6KL1, RRAGD, IFIT5, EEF1A2, SRF, KRT15, TFPI, IRF7, ANKRD9, ITGB3, AMIGO2, CFHR3, CDC50A, DIO2, GADD45A, SLC16A6, RIGI, FAHD2B, SLC4A11, LYPD1, MAP3K21, LYPD3, CRABP2, CYP26B1, TGFB2, KLHDC10, OAS1, AOX1, FAM89A, CCN3, ARPC4-TTLL3, KRT86, NOLC1, IFI6, CDH6, OGFR, TRANK1, IFIT2, DDX60, SUSD2, TNFRSF11B, IL7R, OASL, MMP16, SLIT2, CXCL1, PRSS23, ATP6V0E2, UST, CXCL6, SGPP2, G3BP2, TSPAN33, CDKN2B, KCND1, PIR, PRMT6, ACSS1, GABARAPL1, SMIM13, TENT5A, CFB, SLC45A3, RGS2, PROS1, MDGA1, SLC7A2, ZNF616, PPL, HCLS1, SH3TC1, ADAMTS12, KCNJ16, SLC22A4, NMB, OAS3, THRB, DZIP3, CPED1, CHST14, RAB15, MVK, SPOCD1, SRPX2, CEP126, PLEKHH1, MEGF6, REEP6, IL6, SH3PXD2A, SH2D5, ASPNAT, C3, CYFIP2, DMTN, KCNJ2, STX12, CASP7, KCTD1, KISS1, ACOT11, PGF, ENO2, RYR2, HSDL2, COL4A6, ZNF610, SLC68A1, COL16A1, MEF2C, GRK2, TMEM156, MAGEH1, FILIP1L, PCDH7, MESD, IFI44, DAGLA, ZNF629, NMNAT2, CCDC80, CYP4F11, NPTXR, PTGS2, PSG4, IFI27, PERP, DPP7, SLC45A4, CORO1A, AGA, PTPN13, MAPK8IP1, ZDHHC14, RGS19, EMC6, SUMF1, TIPARP, PTGR2, CDK5R1, SAMD9L, CAV1, NCR3LG1, SEMA6B, AKR1C1, GSK3A, PTGES, IGFBP3, GLT8D2, RGS14, CAPS2, PLK2, ZNF721, IDO1, PLA2R1, ADGRA2, TRIM6, ZFPM1, PDZD4, SOCS6, TMEM45A, MN1, LONRF2, EFNA1, TMEM185B, LLGL2, KLHL14, LEPR, LOX, NREP, DNAAF3, NRG1, DHFR2, H2BC21, DNER, RAB11FIP4, DPP9, H2AC11, EPSTI1, P2RY6, IDUA, PLAT, KCND2, VWA1, IL1B, HOXB9, IFIH1, VSTM1, PID1, TMX4, CLMP, KIAA1217, MX1, SH2D2A, ZNF711, ZNF267, HHEX, HABP4, SIPA1L2, CD83, IFI44L, MRAS, H2BC5, FLRT3, KLRC2, CDKN1A, RAB31, TSC22D1, ANXA8L1, PADI2, AIDA, STRA6, COL8A1, CCNO, HES6, BMPER, B4GALT1, RBM47, AHRR, TBC1D9, PRR7, MUC5AC, ADAMTS5, MAPK9, SLC43A1, TTC33

Column: FEBS-292-3477-s002.xlsx-Supplementary_Table_S1-Symbol
Genes (430): ZNF385A, HES6, UST, IRF7, HSDL2, SLC45A4, DIO2, GADD45A, ZNF711, MRC2, SLC3A2, LAMA4, SUSD2, COL4A1, ENOX1, TTC33, SLITRK6, RGS19, ZNF681, CDKN1A, FAHD2B, DPP7, STRA6, CTSO, RTN4R, TRIM22, PTPN13, XAF1, TNS1, SLC22A4, SIAE, NREP, GANAB, ZNF572, KCNJ16, B4GALT1, PPL, TLL2, IMPDH1, HAS2, A4GALT, ENO2, KLRC3, COL5A2, DZIP3, SIPA1L2, PRKCSH, SH3TC1, KHK, CXCL5, MRAS, ARPC4-TTLL3, PROS1, MAMDC4, POMT2, TFAP2C, MAP2, GRWD1, C1QTNF6, NMNAT1, MLLT11, EGFL7, SPTBN2, GLT8D2, IFI44, IFIT1, RIGI, YPEL2, TENT5A, TLE4, PERP, NOLC1, CPED1, EML1, AOX1, CDK5R1, AOPEP, SH2D2A, TRIM69, H3C6, CDC50A, NNMT, SLC4A11, ZNF616, NMB, PAQR4, RRAGD, CYP4V2, ATXN1, SLC2A11, PLK2, H4C14, GALE, PID1, LOX, MYPN, OGFR, LCP1, DDX60, LONRF2, ABI3BP, IL7R, MBD5, KLHL4, LYPD1, TGFB2, MED11, PRSS23, DMTN, TIPARP, ASPNAT, ACSS1, KCND2, CXCL16, SEMA6B, SAMD9, ROR1, RGS14, REEP6, HABP4, CHST14, CYP4F11, MUC5AC, ST8SIA4, IDO1, KLF11, MROH6, CAPS2, AHRR, PRR7, NPTXR, ANXA8L1, VASH1, RIPOR3, CARD6, SLC45A3, CORO1A, IFIT2, ARID5B, DHFR2, FILIP1L, CTSS, ZNF267, CYP26B1, TMEM156, MAPK9, IFIT3, RGS2, PLA2R1, RND3, KYNU, IKZF2, VCAN, PTGS2, CCN2, MEGF6, KCTD1, H2AC19, NTN4, NRG1, RITA1, FLRT2, CDH6, PSG4, H4C15, MN1, ALDOC, FGGY, ATP6V0E2, BMF, APLP2, SEC31B, ABCA1, SRPX2, PRXL2B, HOXB9, SMARCD3, ZNF610, PLEKHH1, CD83, IGFBP3, TMEM170B, EREG, OAS2, LAMP3, RAB31, GABARAPL1, ECM1, SAPCD2, KLHL14, SEMA3A, CXCL6, RBM47, HSP90AB1, EPSTI1, C3, COL4A6, THBD, AGA, ADA, TRIM6, OAS3, ZCCHC2, THBS1, LLGL2, NRCAM, IL6, ARHGEF9, H2BC5, ZW10, ACOT11, CD164, CCDC74B, TSPAN33, SPOCD1, CNTNAP3, LTB4R, CDK14, FOXP2, PTGES, IFI6, H1-2, USP18, RBP4, CRABP2, C11orf71, ABCC2, OPN3, TFB1M, CFAP300, ARL10, AREG, SMIM13, PRMT6, TRAPPC5, BOLA2-SMG1P6, THRB, SLC16A6, SMIM14, LYPD3, AGXT2, PARP9, KRT86, S1PR2, NR4A1, E2F2, H2BC12, ADAMTS12, SLC7A5, COL16A1, COL8A1, SRF, TMEM121, FAM89A, IGF2BP3, IDUA, CFH, NBEAL2, ATP5PO, C1RL, H2AC6, RAB11FIP4, H2AC25, EVA1A, IFI44L, TMEM185B, DDIT4, NCR3LG1, RBMS3, VSTM1, CYP1B1, APH1B, ACTA2, STX12, EMC6, AMIGO2, SEMA3C, PADI2, ZNF629, ZC3H6, SLC33A1, ZDHHC14, HSPA12A, SLIT2, PRPS1, TNFRSF11B, CLMP, C1S, MX2, JPH2, MDGA1, LY6G5B, CCNO, CHST3, MAGEH1, RBM22, LRRC56, SAMD9L, SERPINE2, CASP7, SALL4, SUSD1, PLAT, HEXIM2, STK35, ADGRA2, TFPI, CCDC80, SNTB1, CYFIP2, KIFC2, H2AC11, KLRC2, GSK3A, KISS1, THBS2, KCND1, SLC43A1, DPP9, TSC22D1, XYLB, PDZD4, FLRT3, KLHDC10, DOC2A, BMPER, PCDH7, PTPRJ, IFIT5, LEPR, SDSL, KIAA1217, OAS1, EFNA1, APCDD1L, ZNF721, EEF1A2, CITED2, SUMF1, IGFBP6, DNAAF3, TPM4, RNF125, CFHR3, EDIL3, VWA1, FAM3C, CXCL1, SPEF2, H2BC21, NALCN, ARRDC3, SLC7A2, AKR1C1, TFPI2, CFB, DHCR7, CABLES1, MEF2C, DDX60L, OASL, KRT15, SGPP2, P2RY6, DNER, HHEX, MMP16, TMEM59L, G3BP2, CAV1, MESD, ANKRD9, CHRAC1, TBC1D9, ITGB3, TRANK1, AMER1, FBN1, KCNT2, RAC1, HCLS1, ZNF185, HERC6, PGF, SLC68A1, IFIH1, MX1, MVK, CDKN2B, PTGR2, CEP126, AIDA, PIR, CP, PRKD1, EVI2B, MAPK8IP1, SH2D5, ADAMTS5, MAP3K21, CHRDL1, SH3PXD2A, TMEM45A, RYR2, TMX4, IL31RA, H2AJ, ITGB8, ERFE, CEMIP2, DAGLA, C4orf33, GRK2, ABCA2, ARHGDIB, IL1B, ZFPM1, RAB15, ELFN2, RPS6KL1, DENND2A, TRIM2, KCNJ2, SOCS6, SOX5, GPM6A, IFI27, ABCC3, SETD7, NMNAT2

Column: FEBS-292-3477-s002.xlsx-Supplementary_Table_S4-ID; FEBS-292-3477-s002.xlsx-Supplementary_Table_S4-Symbol
Genes (25): CXCL1, ADAMTS12, CAV1, CITED2, TFPI2, GABARAPL1, FILIP1L, HSP90AB1, SMIM13, TSC22D1, ARL10, IL1B, ARPC4-TTLL3, APLP2, EMC6, RAC1, AOX1, NREP, VSTM1, RND3, MESD, TLE4, OPN3, SLC2A11, COL5A2
